Gene lists read by software from the paper's tables and supplementary files (Rummagene). Names were converted to human gene symbols, whatever the organism studied; row order is not kept.

Genes (6): S100B, CPA3, GAPDH, POU2F2, CD36, FCRL2
Column: v1.xml-Table_1-Gene

Paper: PMC13685496
